Gene lists read by software from the paper's tables and supplementary files (Rummagene). Names were converted to human gene symbols, whatever the organism studied; row order is not kept.

Genes (267): AGAP4 AIFM1 ARHGAP11A ARID4A ATAD1 ATM ATP13A1 ATP5ME ATXN2L ATXN3 ATXN7L3 BAX BCL2 BIRC6 BOLA2 BRD3 BRMS1 CAD CAPRIN1 CARS2 CBFB CCDC12 CCDC6 CCND3 CDIN1 CDK8 CDKN2A CDS2 CEBPG CELF2 CHD8 CHEK2 CHUK CITED2 CLK3 CMIP CNOT4 COQ10B COX4I1 COX6B1 COX7B CPSF6 CREBBP CTAGE4 CTDNEP1 D2HGDH DCAF1 DCAF13 DDX17 DEPDC5 DLD DNAJA2 DPP9 DYRK1A EEFSEC EFR3A EIF1AX EIF2S3 EIF3K EIF4ENIF1 ELF1 ELOF1 EMSY EPC1 EPC2 ETFA ETFDH FANCE FANCL FASTKD4 FBXL5 FBXO28 FBXO42 FLCN FLT3 FOXD4L1 FOXD4L3 FOXM1 FPGS GCLC GEMIN2 GEMIN8 GET4 GMEB1 GOLGA6L4 GOLGA8O GPATCH8 GPS2 GPX4 GTF2H2C GTPBP3 HIGD2A HNRNPA1 HNRNPA2B1 HNRNPD HOXA9 HSD17B10 HTRA2 HUWE1 IPO5 IRF2BP1 IRF2BP2 IRF8 ITPK1 JARID2 KAT6A KCMF1 KCNRG KDM6A KDSR KIF4A KLF16 KLHDC3 KMT2B KMT2D KMT5B LARP4B LIPT1 LIPT2 LMO2 LRP8 LSM12 MARCHF5 MBD2 MBD3L4 MBTD1 MDH2 MDM2 MED13L MED19 MEF2C MEF2D MEIS1 MEN1 METAP1 MGAT1 MLLT10 MLXIP MPC1 MTA2 MTERF4 MUL1 MYB MYH9 NAA30 NARS2 NBN NBPF11 NCBP3 NCOA6 NDUFAF5 NDUFAF8 NDUFB2 NDUFB9 NDUFS1 NDUFS8 NDUFV1 NSUN2 NUBPL NUP188 NUP98 OGA PA2G4 PCIF1 PCYT1A PCYT2 PEAK3 PGM3 PHF8 PKD1 PMAIP1 PMM2 PMVK POLE4 POLG POTEE PPCDC PPCS PPIAL4A PPM1D PQBP1 PRPF39 PSPC1 PTPN1 PTPN11 PTPN2 RAB10 RAB5C RAB6C RBM10 RHOA RMND1 RNF113A RPL39 RPS26 RPS4X RRAGA RRM2B RRP36 SAMD4B SAMHD1 SCO2 SENP1 SENP3 SEZ6 SFI1 SLC20A1 SLC52A2 SLTM SMARCA5 SMC1A SMG7 SPDYE2 SPDYE5 SPI1 SPOP SREK1 ST13 STAG2 SURF4 SYVN1 TAF11 TAF5L TBL1XR1 TCF3 TERT THOP1 THRA THRAP3 TIMMDC1 TRAF2 TRIM28 TRIP13 TSC2 TUFM TXNIP UBA6 UBE2A UBE2E1 UBE2J2 UBE2Q1 UBE2T UBQLN4 UBR4 USO1 USP1 USP17L11 USP22 VCPIP1 VDAC2 WAC WARS2 WASHC1 WDR59 XPNPEP1 XPO7 YWHAE ZBTB14 ZC3HC1 ZFAND6 ZGPAT ZMAT3 ZMIZ1 ZMYM3 ZNF367 ZNF592 ZNF644
Column: elife-90683-fig4-data2.xlsx-C6-id; elife-90683-fig4-data2.xlsx-C16-id; elife-90683-fig4-data2.xlsx-Oligos_for_Tier_II_Library-Target_Gene

Genes (17): ANKS3 CSF1 GUK1 HDAC10 HMGN1 KAT6B MGST3 MRPL55 NKIRAS2 PEX10 PHF21A RPL22L1 SLC14A1 SLFN11 SRSF7 TRIM26 ZNF76
Column: elife-90683-fig6-data2.xlsx-C6_C16_rMATS_A3SS-geneSymbol

Genes (16): ADAMTSL4 ATXN2L C2CD5 CD209 CDK5RAP3 EFCAB13 GBP3 NOD2 PIGA PIK3R6 POLM RCC1 SALL4 SLFN11 WHR1 ZWINT
Column: elife-90683-fig6-data2.xlsx-C6_C16_rMATS_A5SS-geneSymbol

Genes (162): ABCA5 ABCA7 ABI1 ACOT9 ACSM1 ACSS1 ADARB1 ALAS1 ANKAR AP3S2 AP4B1 APEX1 ARIH1 ATG13 ATXN2 BBS4 BKGD BLTP1 BMF BTBD1 CACNA1D CARF CASS4 CATSPER2 CCDC150 CCDC77 CEACAM19 CEP164 CFAP36 CFAP44 CGRRF1 COL23A1 CYRIB DCAF6 DHODH DNAH1 DNAJB4 DNAJC24 DNHD1 DPEP2 DYNC2I1 EGLN2 EIF4H ENOSF1 ENTR1 EPB41L3 EPS15L1 FAM227B FBXL13 FKBP8 FMNL1 FOSL1 FTCDNL1 GGCX GNPDA2 GOLM2 GPR137 GRK4 HHAT HMGN1 IGFLR1 IL15RA IL17RC IL18BP IL4R INPP1 ITPR3 KAT6B KATNA1 KDM4B KDM4C KIAA0753 KRABD3 LCLAT1 LIAS LRRFIP2 LTO1 MAPKBP1 MDM4 ME3 METTL26 MINK1 MORF4L2 MTG2 NAXD NBAS NBEAL1 NBN NKIRAS1 NMRAL1 NMT2 NOD2 NRDE2 NUMA1 OCIAD1 OSBPL5 OTULIN PABIR2 PAPLN PARP15 PARP8 PBRM1 PDLIM7 PGAP1 PHACTR3 PI4K2A PISD PKD1 PLA2G6 POLA1 PRMT7 PSME1 PTGER2 RAB26 RACGAP1 RPS4Y1 SFXN2 SH3YL1 SLC17A9 SPNS2 SPNS3 SREK1IP1 STK38L TAF6 TANK TBC1D10B TBC1D5 TLR1 TM2D1 TMEM106A TMEM116 TMEM161A TOM1 TRA2B TREM2 TRPM2 TSPAN14 TTC12 TTF1 TTF2 UBE2K UBXN11 VAPB VPS13B WDR44 WDR49 XRRA1 YPEL5 ZBTB20 ZC3H14 ZC3H7A ZCCHC7 ZFAND4 ZFP1 ZFY ZNF177 ZNF207 ZNF44 ZNF528 ZNF559 ZNF75D ZNF829
Column: elife-90683-fig6-data2.xlsx-C6_C16_rMATS_SE-geneSymbol

Genes (8): AMN1 CLCC1 GRK4 LETM2 LIAS MDM4 ZNF438 ZNF559
Column: elife-90683-fig6-data2.xlsx-C6_C16_rMATS_MXE-geneSymbol

Genes (24): AP1G2 ARID5A CIAO3 CREBRF ENPP2 FTH1 HAGHL ILK ING4 IRAK1 JAML KLF4 LIN37 MAP7D1 NOTUM NXF1 POFUT2 PPIE RAD17 ROBO3 SF3B1 SH3TC1 TMEM234 ZNF419
Column: elife-90683-fig6-data2.xlsx-C6_C16_rMATS_RI-geneSymbol

Genes (115): ACOT8 ACSF3 ACTR8 ADAM8 AGPS AHDC1 ALKBH6 ALPK1 APBB1 BTN3A1 C12orf56 CACNB3 CAPN3 CARMIL2 CASP8 CBLL1 CELF2 CEP70 CIRBP COASY COPS7B DAG1 DDX31 EDA2R EMSY ENO2 FAM193B FANCA FAXDC2 FGD2 FKBP7 FUBP1 FYRD1 GAS2L1 GBGT1 GPHRA HACE1 HEXD HSD11B1L HSH2D INTS1 KCTD15 KIF22 LILRB4 LMO2 MAPK9 MECR METTL15 METTL26 MINK1 MKS1 MMS19 MPHOSPH9 MTERF4 MTHFSD MUC1 MYRF NECAB3 NSUN3 NUDT17 OFD1 PAK1 PARP3 PARP6 PCED1A PDE1B PELI3 PGS1 PIP5K1A PLAGL1 PLXND1 PMM1 PPIL3 PRP4K PSRC1 PTPN7 RANBP3 RBM26 RHEBL1 RNF4 RPL22L1 RSRP1 RUNX3 SEC22C SEZ6L2 SHKBP1 SLC20A1 SLC52A2 SLC66A2 SLC7A6 SMAD7 SMARCA4 SMUG1 SORBS3 ST6GALNAC4 ST6GALNAC6 STK36 SUPT20H TARS1 TCF4 TMEM116 TMEM150A TMEM44 TMEM62 TRIQK U2AF1L4 USP36 VPS35 WSB1 YAF2 YPEL1 ZBTB35 ZDHHC11 ZNF619 ZSCAN9
Column: elife-90683-fig6-data8.xlsx-NT_C16_vs_DM_A3SS-geneSymbol

Genes (99): ACAD9 ACCS ACTMAP AGPAT1 ANXA2 ATXN2L BCLAF3 BDH2 BLOC1S6 CD44 CDK5RAP3 CDKN1C CLCN6 CLEC2D CNOT1 CTIF CUL7 DAG1 DNAAF3 DNHD1 DPP7 DUS3L DVL1 FASTK FGFR1 FN3KRP GEMIN8 HDLBP HYI INTS11 IP6K2 ITSN1 KANSL2 KAT2A LIN54 LYSMD4 MECR MGA MICAL2 MLXIPL MTHFSD NADK NAT9 NLE1 NME3 NOD2 NPIPA1 NPIPB5 NPLOC4 OBSCN OGFOD3 PACRGL PAK4 PCBP2 PGAP2 PHC3 PIDD1 PLEKHH3 PNISR POLR2G PQBP1 PRPF38A RGL2 RIPK3 RPS6KL1 RSRP1 RUFY4 SETD2 SIGLEC10 SKA3 SLC17A9 SLC22A16 SLC38A9 SMUG1 SNF8 STK25 STK40 TBC1D8 THBS3 TIA1 TLE3 TMEM79 TPCN1 TRMT1 TRMT2B TSLIG1 TUBGCP6 UBE2V1 USP35 VAMP7 VARS2 VEGFA WDR4 ZC3H11A ZDHHC14 ZNF266 ZNF311 ZSCAN30 ZWINT
Column: elife-90683-fig6-data8.xlsx-NT_C16_vs_DM_A5SS-geneSymbol

Genes (900): AACS AARSD1 ABCB7 ABCB8 ABCD4 ABHD8 ACACA ACAD10 ACOT8 ACSM1 ACTMAP ACVRL1 ADAM15 ADAMTS13 ADGRB1 ADGRL1 ADIPOR2 AFDN AFF3 AFF4 AFMID AGBL5 AHDC1 AHI1 AIMP2 AK2 AK9 AKAP10 ALAS1 ALDOA ALG8 ALKBH4 ALPK1 AMIGO3 AMN1 AMPD2 ANK2 ANKAR ANKDD1A ANKFN1 ANKMY1 ANKRD17 ANKRD24 ANKRD36C ANKS3 ANKS6 ANTKMT ANTXR2 ANXA11 ANXA2 APAF1 APBB1 APBB3 APPL2 ARHGAP12 ARHGAP17 ARHGAP27 ARHGDIA ARHGEF10L ARHGEF11 ARHGEF19 ARID5B ARL13B ARL6 ARMCX4 ARMH1 ARMH3 ARPC1B ASB1 ASGR1 ASNS ATG13 ATG7 ATL2 ATP11C ATP13A3 ATP2A1 ATP2A3 ATP6V1D ATP6V1E2 ATR ATXN1 AXL BAZ2A BBOF1 BBS9 BCAS3 BCL2L11 BCL6 BDH2 BECN1 BEST1 BEX3 BFAR BICDL1 BLOC1S6 BLTP1 BMAL1 BMF BRD9 BRWD1 BTD BTN3A3 C11orf65 C1QTNF6 C1RL C1orf159 C20orf96 C22orf39 C2CD5 C2orf76 C5orf34 CAPN15 CARF CATSPER2 CCDC116 CCDC122 CCDC125 CCDC149 CCDC159 CCDC171 CCDC186 CCDC7 CCDC78 CCDC90B CCDC91 CCHCR1 CCNY CD209 CD44 CD53 CD58 CD70 CD72 CDC25C CDIP1 CDKL3 CDPF1 CDR2 CENATAC CENPK CEP135 CEP170 CEP192 CEP290 CERT1 CFAP46 CHD2 CHD8 CHEK1 CHP1 CIB2 CIB3 CIP2A CLASP1 CLEC2D CLEC4M CMC2 CMTR1 CNOT1 CNST CNTRL COA1 COL23A1 COL24A1 COMMD10 COMMD3-BMI1 CPNE7 CPNE9 CRACR2A CRELD1 CRTC1 CSPP1 CSTPP1 CTBP2 CTNND1 CTSB CWF19L1 CXXC5 CYP2D7 CYP2F1 CYRIB DAG1 DBNL DCAF10 DCTD DDHD1 DDIAS DECR1 DEDD DEDD2 DEF8 DENND4B DGKG DGLUCY DGUOK DLG1 DMXL2 DNAJB4 DNAJB6 DNAJC16 DNMT3A DNMT3B DOCK8 DONSON DPEP2 DPH5 DPM1 DPP7 DPY19L4 DPYD DRAM2 DSN1 DTNA DUSP12 DZANK1 E2F7 EBPL EDEM2 EEF1AKMT3 EEF1D EFCAB13 EFHC1 EI24 EIF3H EIF4G1 ELAVL1 ELOC EMB ENGASE ENOX2 ENTR1 ENTREP3 EOGT EPHB6 EPS15 ERMARD ESCO1 ESRRB ETHE1 EXOC7 EXOG FAM114A2 FAM120C FAM13A FAM13B FAM151B FAM161A FAM227B FAM228B FAM229B FANCE FANCM FASTK FBH1 FBRS FBXL12 FBXL13 FBXL19 FBXO41 FES FGD2 FGGY FKBP14 FKBP8 FKRP FKTN FLT3LG FLVCR1 FNIP2 FOXJ3 FOXK2 FOXM1 FRA10AC1 GALNS GANC GATA2 GATD1 GBA1 GBGT1 GCDH GDPD4 GGA3 GGT1 GHRL GID4 GLMP GLUD1 GLYCTK GMFG GMPR2 GNPDA2 GOLGA8A GOLT1B GOSR2 GRB10 GSAP GSN GTPBP1 GUCD1 HCFC1R1 HCN3 HDAC8 HDAC9 HDGF HDHD5 HEATR6 HECTD1 HELB HERPUD2 HEXA HHAT HLA-F HM13 HMBOX1 HMGN1 HNRNPC HPS5 HUWE1 HYCC2 ICOSLG IFT20 IFT56 IGF2BP2 IGFLR1 IKBKB IKZF4 IL15RA IL17RC IL31RA INO80E INTS14 INTS15 INTS7 INTU IRAG2 IRF3 ISL2 ITGA7 ITGB4 ITIH4 ITPR3 IVD JAK2 KANK1 KARS1 KATNBL1 KATNIP KCMF1 KCNG1 KCNMB3 KCNQ1 KCNQ5 KCTD17 KDM8 KIAA1191 KIF1B KIF24 KLC1 KLC4 KLHL24 KREMEN2 KYAT1 L3HYPDH L3MBTL1 LACC1 LARP1B LCLAT1 LDAF1 LDLRAD4 LIN54 LINS1 LMBR1 LPIN3 LRRC37A2 LRRC56 LRRC63 LRRC69 LRRC8B LRRK1 LRSAM1 LSS LTB4R2 LTBP4 LUC7L3 LYRM2 LYSMD4 MACF1 MAGI1 MAP2K4 MAP3K10 MAP3K14 MAP3K7 MAP3K7CL MAP4K2 MAP4K4 MAPK12 MAPK7 MAPKBP1 MARCHF7 MATK MATR3 MBD5 MCU MDC1 MDM4 MECP2 MED15 MED17 MEF2B MEFV MELTF MESD METTL23 MFF MFSD8 MGLL MIA2 MICAL2 MITD1 MKRN2 MLLT10 MMS19 MOB1B MOB3A MORC2 MOSPD1 MPP3 MPRIP MRPS25 MRPS6 MSH5 MTG2 MTIF3 MTMR2 MUC19 MVB12A MX2 MYB MYCBP2 MYLK2 MYO15B MYO18A MYO5A N4BP1 N4BP2L2 NAA20 NAA38 NABP2 NASP NAT9 NBAS NCAM1 NCK1 NCKAP5L NCOA4 NCOR1 NDST1 NDUFAF1 NDUFAF5 NDUFAF6 NDUFC1 NEB NECAP1 NEDD1 NEDD4 NEIL1 NELFA NFKB2 NFYA NIPSNAP3B NIT2 NLGN2 NLRP6 NME6 NMRK1 NPHP4 NPIPA1 NPM2 NQO2 NT5C2 NT5M NTAN1 NUBP2 NUCLEOLIN NUDT2 NUMA1 NUP93 OBSCN OCEL1 OCRL ODF2L OFD1 OGA OGFOD1 OGFOD2 OGG1 OSBPL7 OSER1 PABIR3 PACRGL PACSIN3 PAK3 PALB2 PAM PAN2 PANX2 PAPLN PARL PARP8 PARPBP PASK PBRM1 PCBP3 PCBP4 PCGF5 PCK2 PCOLCE PDE4DIP PDLIM7 PELI1 PEX2 PFDN5 PFKFB3 PGAP2 PGS1 PHC3 PHF7 PICALM PICK1 PIF1 PIGB PIGC PIGX PIK3CB PIKFYVE PIP5KL1 PKD1 PKD1L3 PLA2G6 PLAGL1 PLB1 PLCG2 PLEKHG4 PLPP5 PMFBP1 PMM2 PNPLA8 POC1B POFUT2 POLB POLG POLK POLL POLR2G POLR2J3 POLR3C POLR3GL POM121 POMK POPDC2 PORCN PPIL3 PPM1A PPOX PPP1CB PPP1R35 PPP4R1 PPP6R3 PREB PRELID3A PREPL PRKCB PRMT2 PRMT7 PRP4K PRPF3 PRR5 PRR5L PRSS36 PSMA8 PSME3IP1 PSTPIP1 PTBP2 PTCH1 PTDSS2 PTK2 PTP4A2 PTPDC1 PTPN18 PTPN2 PTPN22 PTPRA PTRH1 PUM2 PUS7L PUSL1 QRICH2 R3HDM1 RAB11FIP2 RAB28 RAB4B RABGAP1L RACGAP1 RAD51AP1 RAD51D RAD54L RALGPS1 RALY RAP1GAP RAP1GAP2 RAPGEF2 RBCK1 RBM39 RBPJ RCHY1 RDH11 REPIN1 RERE RFESD RFX2 RFX5 RGL2 RGS5 RHPN1 RIF1 RIMS3 RINL RNASET2 RNF144B RNF157 RNF32 RNF4 RNFT1 ROGDI RPAP3 RPS6KA3 RPS6KL1 RPS9 RSAD1 RSKR RTN4 RUFY2 RUMY2 RWDD1 RWDD3 RXFP1 SAMD9L SCAP SEC16A SEC31A SELENON SETD5 SFI1 SFXN2 SFXN5 SGCB SH3BP2 SH3TC1 SHARPIN SHMT1 SIGLEC10 SIGLEC12 SIPA1L1 SIRAL1 SIRPB1 SIRPB2 SIRT3 SLC10A7 SLC19A2 SLC1A4 SLC25A14 SLC25A19 SLC25A23 SLC29A1 SLC30A3 SLC35D2 SLC35D4 SLC35E2B SLC35G1 SLC50A1 SLC67A1 SLC6A6 SLC6A9 SLC7A6 SLC9B1 SLFN11 SLMAP SLX4IP SMAD5 SMARCA4 SMG7 SMTN SMUG1 SNAPC5 SNX10 SNX17 SNX24 SNX5 SP140L SPACA9 SPDL1 SPRED2 SPTAN1 SREK1 SRPK2 SSX2IP ST3GAL6 ST7 ST7L STAG2 STARD5 STEAP3 STK40 STRIP1 STT3A SUGP2 SUMF1 SUOX SUPT5H SUSD1 SUV39H2 SYNE1 SZRD1 TAF2 TAMM41 TAPT1 TARBP2 TASOR2 TBC1D25 TBC1D5 TBCD TBL1X TBL1XR1 TBX3 TCF3 TCF7L2 TCFL5 TCTN1 TEAD3 TERF1 TFDP2 THSD1 THSD7A TIA1 TJP2 TM7SF3 TMA16 TMBIM1 TMEM126A TMEM141 TMEM14B TMEM150A TMEM150B TMEM185A TMEM234 TMEM248 TMEM39A TMEM41A TMEM50B TMEM62 TMEM67 TNK2 TNKS TNNT1 TNRC6C TOM1L2 TOP3A TOP6BL TOR2A TP53I11 TPCN1 TPCN2 TPRA1 TRAPPC8 TREM1 TREX1 TRIM3 TRIM39 TRIM56 TRIP12 TRMT10B TRMT2B TRNAU1AP TRPM2 TRPV2 TSGA10 TSLIG1 TSNARE1 TSPAN32 TTC36 TTYH2 TVP23C-CDRT4 TYK2 TYROBP U2AF1L4 UBA52 UBAP2L UBE3B UBN2 UBP1 UBXN11 ULK2 UNC5A UNK UROS USB1 USP13 USP19 USP28 USP35 USP40 USP43 UTP15 UTRN VARS2 VCAN VEZT VMP1 VPS13B VPS13D VPS29 VPS72 VSIG10 WAC WARS1 WAS WDFY3 WDR27 WDR45 WDR49 WDR62 WDR90 WIPF2 WNK1 WWP1 XPNPEP3 XRRA1 YAF2 YIPF3 YY1AP1 ZBTB1 ZBTB20 ZBTB35 ZCWPW1 ZDHHC11 ZDHHC14 ZDHHC3 ZFAND1 ZFYVE9 ZGRF1 ZHX3 ZMIZ2 ZNF140 ZNF141 ZNF142 ZNF177 ZNF226 ZNF227 ZNF311 ZNF331 ZNF334 ZNF345 ZNF346 ZNF354A ZNF37A ZNF385A ZNF397 ZNF420 ZNF43 ZNF438 ZNF44 ZNF530 ZNF532 ZNF547 ZNF562 ZNF569 ZNF573 ZNF606 ZNF615 ZNF619 ZNF66 ZNF680 ZNF687 ZNF701 ZNF707 ZNF763 ZNF774 ZNF785 ZNF805 ZNF846 ZNF85 ZNF862 ZNF875 ZNF93 ZNG1A ZNG1F ZSCAN20 ZSCAN23 ZZZ3
Column: elife-90683-fig6-data8.xlsx-NT_C16_vs_DM_SE-geneSymbol

Genes (86): ACAD10 ACYP1 ADGRB1 AFF3 APBB2 ARMH3 ATG16L2 BAZ1A CAP1 CAPN3 CASK CCDC146 CCDC180 CCNL2 CD300LF CDKL3 CEP170 CLCC1 CMC2 DCAF10 DDX55 DICER1 DMXL1 DMXL2 DOCK6 DPCD DROSHA E2F7 EIF2B4 EIF4G1 FANCA FANCM GDPD4 GOLGA8Q GPR137 HM13 HMGN1 HNRNPC HSD17B6 IFT52 ITIH4 KAT2A KAT6B KYAT1 LETM2 LGALS9 LILRA2 LRRC37A2 LRRC49 LSM14A LYPLA1 MCU MDM4 MEGF6 MITD1 MYO15B NCOA1 OGDH PPHLN1 PPM1N PRR4 RHCE RNF4 ROBO3 RPL30 RPS6 RSKR SHANK1 SLC16A4 SLC4A3 SRPK2 SSH3 ST7L TADA2A TATDN3 TBC1D5 TBL1XR1 TFRC TM2D1 USP35 VEZT VSIG10 WIZ ZC3H11A ZNF133 ZNF692
Column: elife-90683-fig6-data8.xlsx-NT_C16_vs_DM_MXE-geneSymbol

Genes (153): ACADVL ACBD4 ACCS ACTMAP ADAM8 ADARB1 AIF1 ALPK1 ALS2CL ANKRD54 ANKZF1 AP1G2 ARFGEF1 ARHGEF40 ARSA ATXN2L B9D1 BCKDK BHLHE40 BTBD19 BTN3A3 C12orf56 C1QTNF6 C1R CARD8 CASP1 CCDC14 CCDC88B CDCA7 CDK5RAP3 CEP128 CFAP157 CIAO3 CIRBP CNNM3 COX7C CTSW DDX27 DENND6B DNHD1 EFCAB7 EPN2 ERCC3 FAHD2A FAM219B FAM241B FBF1 FBXL6 FBXO9 GALT GBGT1 GLYCTK GMPR2 GPS1 HDAC10 HDAC7 HEMK1 HNRNPC HNRNPH1 HNRNPM HOOK2 HSH2D HYI ICAM3 IFT140 IFT172 ING4 INO80E IRF5 ITGA2B ITIH4 ITSN1 KMT2C LPO LTK MAEA MAPKBP1 MATR3 MCM9 METTL17 MICAL1 MINK1 MPO MTMR11 MUTYH MYO7A NAA40 NAT9 NLK NME3 NOSIP NUP62 NXF1 ORMDL1 OSGEPL1 PABPC4 PADI2 PCK2 PCNX2 PDE1B PDZD7 PHKG2 PHPT1 PIDD1 PITPNM1 PLXNB3 PNISR PRICKLE4 PSRC1 RAB11FIP1 RAD9A RASAL3 RASGRP4 RBM25 RBM39 RBM6 RNF213 RNF44 ROBO3 RPS9 RREB1 RSKR RSRP1 RUNDC3A SEMA3B SH2D3A SIRT6 SLC17A9 SLC75A1 SMOX SPATA20 SPEF2 SRSF7 SSX2IP STAG3 TAF15 TIAL1 TNFRSF14 TOPBP1 TRABD TRIM22 TRIM41 TUBGCP6 U2AF1L4 UBE2V1 UROD VPS33B VPS52 WDR45 WRAP53 YBX2 ZGPAT ZNF598
Column: elife-90683-fig6-data8.xlsx-NT_C16_vs_DM_RI-geneSymbol

Genes (92): ADAM8 AFF1 AHCYL2 AIRIM AKAP10 ANKLE1 ANKRD11 ARTN C1D C4orf36 CACNB3 CC2D1B CD44 CHCHD6 CIART COPS7B CYB561 DAG1 DDT DHDDS DNHD1 EEF1D EIF4G1 ENO2 ENTPD6 EPHB6 FAM135A FAXDC2 FCHO1 FGD2 GALT GARIN5A GEN1 GLI4 GRIN1 GSN HIPK1 HSD11B1L IKZF4 INAVA KCTD15 KIF9 LAIR1 LILRB4 LRRC41 LTK LUC7L3 MBP MGAT4B MKS1 MORF4L1 MRPS22 MTFR1L MTG1 MUC1 NAT9 NMNAT3 NPRL2 P2RX6 PELI3 PEX1 PKP4 PLEKHH3 POLD1 POMT2 RBM42 RHBDL3 ROBO1 RPL22L1 SCNN1D SHKBP1 SHOX2 SLC4A3 SLC4A8 ST7L STXBP2 TFIP11 THOC1 TIRAP TMEM147 TMEM218 TMEM268 TMUB2 TNS1 USP36 VPS35 WDPCP YAF2 ZNF195 ZNF250 ZPR1 ZSCAN9
Column: elife-90683-fig6-data8.xlsx-DMSO_L22KO_vs_NT_A3SS-geneSymbol

Genes (66): AGPAT1 ANXA2 ARHGEF40 BLOC1S6 CDKN1C CENPL CFL2 CNTROB DAG1 DGKA DIS3L2 DNAAF3 DNHD1 EPB41L3 ETFBKMT FCSK FN3KRP FUZ GRN HDLBP INPP5K IRF3 KLF7 LIN54 MAPRE3 MBP MCCC2 MRPL55 MRPL9 NDRG2 NPHP3 NRP1 NT5M NUMA1 OGFOD1 OGFOD3 PCBP2 PKMYT1 PLD3 PMFBP1 POGLUT1 PON2 POP5 PQBP1 PSTPIP1 PTCH1 PTPN7 RAB3IP RPS6KL1 RSKR SDR39U1 SKA3 SLC38A9 SLC7A7 SLFN11 SS18 TRMT1 TRMT2B TSPAN4 TTLL3 USP54 VPS29 YJU2B ZC3H11A ZNF34 ZNF649
Column: elife-90683-fig6-data8.xlsx-DMSO_L22KO_vs_NT_A5SS-geneSymbol

Genes (737): AAMDC ABCA6 ABCA7 ABCC10 ABCD4 ABHD18 ACAD10 ACAP2 ACBD5 ACER3 ACOT9 ACSF3 ACTR3B ACVR1B ADA ADAMTS13 ADAMTS14 ADAMTS6 ADARB1 ADGRB1 AFF3 AGBL5 AIRIM AK9 AKR7L AKT2 ALDH3A2 ALG13 ALG8 ALPK1 ANAPC5 ANK2 ANKDD1A ANKIB1 ANKMY1 ANXA2 AOAH AOPEP APP APPL1 ARFGAP2 ARHGAP21 ARHGAP26 ARHGDIA ARHGEF10L ARHGEF19 ARHGEF40 ARHGEF9 ARID5B ARIH2 ARL13B ARMC6 ARTN ASAP2 ASB1 ASCC2 ASIC1 ASS1 ATG7 ATP2A1 ATP2A3 ATXN7L1 AUP1 AURKB BACE1 BBS9 BCAS3 BCAT2 BCL2L11 BCL2L13 BCS1L BECN1 BLK BLOC1S6 BMF BRCC3 BRD10 BRMS1L BTN2A2 BTN3A3 BTRC BUD23 C11orf65 C12orf75 C14orf93 C16orf95 C19orf47 C1QTNF6 C1orf159 C20orf96 C2CD5 C2orf76 CAB39L CACFD1 CACNA2D4 CANT1 CAPNS1 CARD8 CARMIL2 CASP10 CATSPER2 CBFA2T2 CBX4 CCDC136 CCDC138 CCDC169 CCDC7 CCDC90B CCM2 CCNL2 CCNY CD44 CD53 CD58 CD72 CDIP1 CDPF1 CDR2 CENATAC CENPQ CEP135 CEP57L1 CEP70 CFAP46 CFDP1 CGRRF1 CHD6 CHD8 CHEK2 CHMP4A CIRBP CLASP1 CLHC1 CLK3 CLN6 CLTCL1 CMC1 CMTM1 CMTM7 CNOT7 COA1 COL24A1 COL7A1 COMMD7 COQ8B CORO7 CREB1 CREB5 CREM CROCC CRTC1 CTBP2 CTC1 CTDSPL CTNND1 CTSB CXXC5 CYRIB DAGLB DBNL DCAF5 DECR1 DEDD2 DENND1B DENND3 DIO1 DIS3L DLG4 DLG5 DMXL2 DNAJB4 DNAJC24 DNAJC27 DNASE1 DNHD1 DNM1L DNMT3B DOK1 DOP1A DPP7 DRAM1 DRC8 DSN1 DUS4L DUSP12 E2F6 ECHDC2 EDA2R EDC3 ELF2 ELL2 ELOC ELP2 EMID1 ENDOV ENPP2 ENTREP3 EPB41L3 EPHB6 EPS15 ERICH1 ERVK3-1 ETFA EVI5 EXD3 EXO5 EXOG EXOSC1 FAHD2A FAIM FAM111A FAM111B FAM120B FAM151B FAM222B FAM229B FANCE FASTK FBRSL1 FBXL3 FBXO36 FCGRT FCSK FKBP8 FKRP FLT3LG FNIP2 FOCAD FOXP2 FRA10AC1 FYB1 GADD45A GALNT18 GALNT6 GALT GANC GATAD2A GDPD4 GEMIN8 GGT1 GGT5 GIGYF2 GIPR GLMP GLYCTK GOLGA8A GOSR2 GPAA1 GPATCH2L GRAP GRB10 GRIPAP1 GSN GUK1 GXYLT2 HDAC10 HDHD5 HDLBP HEATR3 HEATR6 HERC3 HEXA HEXIM2 HLA-DQB1 HM13 HSD11B1L HSF4 HUWE1 HYCC2 IDUA IFT172 IFT54 IFT56 IKZF2 IL15RA IL20RB INO80B INO80C INPP5K INSIG2 INTS4 IP6K2 IQCH IRF8 ITGA7 ITPR3 JMJD7-PLA2G4B KANSL1L KCNQ1 KCNQ5 KCTD20 KDM4C KIAA1191 KIF16B KIF1B KIF3A KLC1 KLC4 KLHL23 KMT2C KNOP1 KNTC1 KPNA1 KREMEN2 KRTCAP2 L2HGDH LARP4 LDAF1 LETMD1 LILRA2 LILRB1 LITAF LMAN2L LRCH4 LRP8 LRRC37A3 LRRC37B LRRC41 LTB4R2 LTK LY9 MAGI1 MAMSTR MAP3K20 MAP3K7 MAPKAPK3 MAPKAPK5 MAPKBP1 MATR3 MBNL1 MCM9 MDM4 MECP2 MED15 MED17 MED21 MEFV MEIS2 MELTF METTL23 METTL6 MFF MFSD12 MIOS MKS1 MLH3 MOB1B MOB3A MOK MOSPD1 MPP3 MRPL38 MRPL55 MRPS25 MTERF1 MTERF4 MTG1 MTIF3 MTO1 MYL6 MYLK2 MYO18A MYSM1 N4BP2L2 NAA16 NAB1 NASP NAT1 NCK1 NDUFS2 NEIL2 NEK11 NELFA NFKB1 NIT2 NLRP1 NLRP6 NME6 NOC2L NOD1 NOL10 NOSTRIN NPHP3 NPM2 NQO2 NSD2 NT5C NUCB2 NUP85 NVL OAT OBSCN OBSL1 OFD1 OGFOD2 OGG1 OSBPL7 OTUD6B P2RX4 P3H4 P4HTM PABPC1L PACRGL PAFAH2 PAPLN PARN PARP8 PARPBP PCNX1 PCNX2 PCNX3 PDCD11 PDCD2L PDE4DIP PDLIM7 PDXDC1 PEX1 PGAP2 PGAP3 PHC2 PHC3 PHYKPL PIAS1 PIAS2 PIBF1 PIF1 PIGB PIGG PIGO PIGT PIK3CB PITPNA PKD2 PKIB PLA2G6 PLAGL1 PLCB4 PLEKHG4 PLXNB1 PMFBP1 PMS1 POC1B POGLUT3 POLB POLE2 POLL POLR2J3 POLR3C POMT1 POMT2 PPA2 PPARA PPFIA4 PPIA PPM1A PPM1E PPOX PPP2R5A PRKAB2 PRMT9 PRR14 PRR5 PSMA3 PSMA8 PSPH PTBP1 PTCH1 PTK2 PTP4A3 PTPRA PYROXD2 QSER1 QTMAN QTRT2 R3HCC1L R3HDM1 RAB5B RABL2A RACGAP1 RAD51D RALGAPA2 RAP1GAP2 RAPGEF2 RAPGEFL1 RASGRP4 RBBP9 RBCK1 RBM41 RCBTB2 RDH11 RFC2 RGS5 RHOC RHOH RIMS3 RNF121 RNF24 RNF32 RNF38 RNFT1 ROBO3 RPGR RPL22 RPS6KA3 RPS6KA4 RPS6KC1 RPS6KL1 RSKR RSL24D1 RSRP1 RTF2 RTRAF RUVBL1 RUVBL2 RWDD1 RWDD3 SCAPER SCNN1D SCRN3 SDK2 SDR39U1 SEC31A SEC63 SEMA3F SENP7 SEPSECS SEPTIN6 SETD3 SFI1 SFT2D2 SFXN2 SH2B1 SH3TC1 SH3YL1 SHFL SIN3A SIPA1L1 SIRPG SKP1 SLC10A3 SLC16A5 SLC17A9 SLC25A23 SLC25A26 SLC25A35 SLC29A1 SLC29A3 SLC2A9 SLC30A3 SLC35D2 SLC35D4 SLC35G1 SLC37A1 SLC38A12 SLC38A9 SLC41A3 SLC43A1 SLC50A1 SLC7A6 SLC7A7 SLFN5 SLMAP SMARCA4 SMARCC1 SMC4 SMPDL3A SNRPN SNX17 SP100 SP3 SPAG1 SPDL1 SPECC1 SPIN1 SRD5A3 SREBF2 SSH2 ST3GAL3 ST7L ST8SIA5 STARD3NL STAU2 STK38L STK40 STPG1 STRIP1 SUPT20H SYCP2 SYNE1 SYNJ2 TAB2 TAF1A TAF2 TAMM41 TAPT1 TBC1D32 TBCD TBCE TBX19 TCAF1 TECPR2 TEDC2 TESC TFB2M THAP6 THBS4 THRAP3 THSD7A TINF2 TIRAP TLE4 TLR4 TM2D1 TMCC1 TMEM126A TMEM144 TMEM147 TMEM14B TMEM175 TMEM179B TMEM218 TMEM248 TMEM267 TMEM44 TMEM67 TMEM68 TMEM94 TMTC3 TNFRSF12A TNK2 TNNT1 TOGARAM1 TOM1L2 TPCN2 TPRA1 TRABD TRAF3 TRAF3IP3 TRIM28 TRIM34 TRIM6-TRIM34 TRIOBP TRMT10B TRMT2B TSC22D2 TSG101 TTL TXNRD1 TYK2 UAP1L1 UBAP1 UBAP2 UBE2D1 UBE2D4 UBE2Q2 UBE3D UBN1 UBXN2A UFD1 UHRF2 UNG USP13 USP28 USP3 USP34 USP4 USP42 USP53 VAV2 VGLL4 VPS29 VPS72 WARS1 WDPCP WDR20 WDR25 WDR27 WDR6 WDR90 WIPF1 WNT10B XPO5 XRRA1 YIF1A ZBTB20 ZBTB49 ZC3H11A ZC3H13 ZCWPW2 ZDHHC21 ZDHHC3 ZFAND4 ZFAND6 ZFTA ZFX ZFYVE27 ZGRF1 ZKSCAN3 ZMYM4 ZMYM6 ZNF136 ZNF177 ZNF180 ZNF226 ZNF324B ZNF331 ZNF334 ZNF383 ZNF384 ZNF395 ZNF410 ZNF438 ZNF445 ZNF490 ZNF547 ZNF554 ZNF562 ZNF565 ZNF566 ZNF568 ZNF573 ZNF613 ZNF665 ZNF691 ZNF692 ZNF701 ZNF707 ZNF782 ZNF839 ZNF84 ZNF93 ZNG1A ZSCAN12 ZSCAN23 ZSCAN32 ZSWIM6 ZZZ3
Column: elife-90683-fig6-data8.xlsx-DMSO_L22KO_vs_NT_SE-geneSymbol

Paper: PMC11057873 (part 1 of 2)
